Paper: PMC12310638
Gene lists read by software from the paper's tables and supplementary files (Rummagene). Names were converted to human gene symbols, whatever the organism studied; row order is not kept.

Column: fonc-15-1578927.nxml-Table_1-Downstream_component
Genes (13): ABCE1, COMMD8, G6PD, HK2, HMGB3, KCTD12, LDHB, NOTCH1, PDK4, PGK1, PKM, SALL4, TEAD1

Column: fonc-15-1578927.nxml-Table_3-Targets
Genes (6): GLS, IDO1, IGF2BP1, SLC38A1, SLC7A11, SOX4
